Source: Rummagene, which extracts columns of genes from supplementary tables. Genes are given as human symbols even where the study used another organism, and not in the table's order.

Genes (31): CALU CCND1 COPE CTNNB1 CTSC DDIT3 FKBP11 GORAB HSPA5 ID2 IRAK2 NHERF1 PLPP5 RAB1B RAB5A RPL31 RPN1 RSRC2 SCFD1 SEC11C SEC13 SEC61A1 SEC61B SELENOK SLC38A2 SPCS2 SSR1 SSR3 TMED2 TRAM1 WDFY1
Column: elife-32942-supp5.tsv--Gene_Name
Caption: ORFeome clones used for constructing overexpression plasmids.Genes without BC number means they are not available in Orfeome library and one of us (SYP) cloned their entries manually

Genes (32): CALU CCND1 COPE CTNNB1 CTSC DDIT3 FKBP11 GORAB HSPA5 ID2 IRAK2 NHERF1 NUCB2 PLPP5 RAB1B RAB5A RPL31 RPN1 RSRC2 SCFD1 SEC11C SEC13 SEC61A1 SEC61B SELENOK SLC38A2 SPCS2 SSR1 SSR3 TMED2 TRAM1 WDFY1
Column: elife-32942-supp4.tsv--Gene_Symbol
Caption: 2017. This statistical analysis confirmed the qualitative picture emerging from the top correlates. At **4**  Catalogue numbers, sequences, and other details on the siRNA probes used for the loss-of-function validation

Paper: PMC5826272
